Paper: PMC12582222
Source: Rummagene, which extracts columns of genes from supplementary tables. Genes are given as human symbols even where the study used another organism, and not in the table's order.

Column: pnas.2426847122.sapp.pdf-3-gene
Genes (30): ADAM23 ALDH1A2 AR BAG5 BMERB1 C2CD2L CADPS2 CAMK1D CNTNAP1 DSEL EDIL3 EMILIN2 FAM20C FGF1 FOSL2 IGFBP5 LMO3 LURAP1 NT5DC1 PCDH7 PVALB SATB1 SEMA5A SESN3 SH3GLB2 SRD5A2 SYT2 TENM1 TRPM2 UTS2B

Column: pnas.2426847122.sapp.pdf-4-NTS
Genes (40): ATP5MC3 CHGB CLTA DTNBP1 EIF1 EIF5 FAM131B FKBP4 GPI LAPTM4B MDH1 NAPB NEFL NEFM NRGN NSF OAZ1 PKM PPP3R1 RAB11FIP2 RGS4 RPL14 RPL27 RPL34 RPL9 RPS20 RPS24 RPS29 RPS7 RTN1 SCRN1 SERPINI1 SNCB SOD1 STMN3 TSPAN7 TUBA1B UBA52 YPEL5 YWHAG

Column: pnas.2426847122.sapp.pdf-5-RPL32
Genes (14): ARHGDIB CCK ESR1 IGFBP7 MARCKS OST4 PCP4 RPLP1 RPS23 RPS25 SCG2 SH3BGRL SNCA VIM

Column: pnas.2426847122.sapp.pdf-6-Unnamed_0
Genes (30): CADPS2 DHCR7 EMILIN2 FAM149A GFRA1 GTF2H5 ID2 IGF2 MCTP1 MED24 NAA60 NEFM NT5DC1 PALS1 PHF2 POLQ PSMD6 SLC25A4 SLN SMG8 SRD5A2 ST6GALNAC1 SV2B SYT2 TENM1 TMEM130 TMEM200B TMEM216 TMEM233 UTS2B

Column: pnas.2426847122.sapp.pdf-7-BCAS2
Genes (32): ACTB ATP5F1E CAMK1D CNTNAP1 DBI DPP6 ENO2 FGF1 FLRT2 GPM6A GPM6B GPX4 HINT1 NDUFA5 NEFL NELL2 NTS OAZ1 OLFM1 PVALB RGS4 RPL23 RPL37A RPL7 SCRN1 SERPINI1 SESN3 TIMP2 TRPM2 TUBA1B YPEL5 ZEB2

Column: pnas.2426847122.sapp.pdf-8-STMN1
Genes (21): ACTG1 AGT APOA1 AR ARHGDIB CAMK2N1 CCK CIRBP CLU EEF1D ESR1 FOS HSP90B1 KCNG1 LSP1 MARCKS MEF2A NR4A1 NSG2 PLCB1 SYNPR

Column: pnas.2426847122.sapp.pdf-9-gene
Genes (28): ABI2 AGT APOA1 ATP2B4 CIRBP CLU CTSB DDX3X DHCR24 EDIL3 GNG2 GPM6A HSP90B1 IGFBP5 LAPTM4B PCMT1 PFKL PHF24 PMM1 PTN RIC8A RIDA S100B SNCB TF TUSC3 UBC ZFHX4

Column: pnas.2426847122.sapp.pdf-10-YWHAG
Genes (33): ACBD7 ACTB ACTG1 ATF4 CAMK2N1 CLSTN1 GALNT17 HSP90AA1 HSPA8 MLLT11 NAPB NDUFA5 NRGN PEBP1 PINK1 PKM PPP3R1 PRDX1 RPL32 RPL9 RPS24 RPS25 RPS28 RPS29 RPS7 SERINC1 SOD1 STMN1 TUBA1B TUBB4B UBA52 VDAC3 YWHAZ

Column: pnas.2426847122.sapp.pdf-11-DDH36-mgp10
Genes (17): AR BCAS2 CCK DPP6 ESR1 FRMD8 GTF2H5 HPGDS IGFBP7 LGALS1 MRPS24 OST4 PENK RPLP1 SLN SNCA SST
